Paper: PMC4021540
Gene lists read by software from the paper's tables and supplementary files (Rummagene). Names were converted to human gene symbols, whatever the organism studied; row order is not kept.

Column: 1471-2415-14-59.nxml--Gene
Caption: A genetic diagnosis was reported in 21% (Table **3**)  Syndromic diagnosis in patients with CVIATRXDCXZEB2PLP1TCF4MECP2CDKL5
Genes (7): CDKL5, MECP2, DCX, TCF4, ZEB2, ATRX, PLP1
